Gene lists read by software from the paper's tables and supplementary files (Rummagene). Names were converted to human gene symbols, whatever the organism studied; row order is not kept.

Genes (35): NOTCH1 CLDN5 MTHFR CRY2 DAPK2 AGTR1 SLC9A1 UTS2 IL1RN CHRM3 CTSG ADAMTS13 PTGS2 HLA-A CD163 TGFBR3 CD68 PRKAA1 AKT1 AHSA1 ENG MYC SETD2 TLR4 PINK1 TARDBP TRPM4 ADM NGEF ITM2C MMP9 CEBPA KLF4 PDGFRB ADRB2
Column: biol-2021-0138.nxml--Symbol
Caption: We further performed correlation analysis for lncRNA and their associated mRNAs in ceRNA network (**Table A2**)  Correlation analysis results for lncRNA and their associated mRNAs in ceRNA networkSTAT3RABGEF1ENO2DENRGORASP1GSK3BHDAC4CXCR4SETD2CD44MNTRPS6KA5TXNIPADRB2BIRC2SIRT1HIF1ATGFBR2TGFBR3

Genes (15): IL1B RELA ALDH2 MMP10 LCN2 AKT1 TNF KLF4 GCLC TLR4 PTGS2 MMP9 TP53 IL6R MYD88
Column: biol-2021-0138.nxml--Gene_symbol

Genes (19): RABGEF1 TGFBR3 TGFBR2 SETD2 MNT ADRB2 HIF1A SIRT1 TXNIP DENR GSK3B RPS6KA5 STAT3 ENO2 CXCR4 HDAC4 CD44 BIRC2 GORASP1
Column: biol-2021-0138.nxml--DEmRNA

Paper: PMC8768506
